Gene lists read by software from the paper's tables and supplementary files (Rummagene). Names were converted to human gene symbols, whatever the organism studied; row order is not kept.

Genes (8): ENO2, GAMT, GDF15, NCAM1, NEFL, PFN2, PMP22, TMPRSS5
Column: ANE-146-325.nxml--Subtype
Caption: peripheral neuropathy for clinical management and as outcome measures in clinical trials (See Table **1**)  Summary of blood biomarkers of peripheral nerve diseaseCIDPNFLNFL VEGFOxaliplatinNGF and BDNFNSEMPZ circ mRNACMTGDF15NCAM1TMPRSS5MicroRNAPFN2GAMT

Paper: PMC9796925
